Gene lists read by software from the paper's tables and supplementary files (Rummagene). Names were converted to human gene symbols, whatever the organism studied; row order is not kept.

Genes (215): KLHL6, COL1A1, TNIK, DMXL2, DPYD, EP300, CHD8, POLR3B, CEP290, HRAS, RASA1, NF2, NFE2L2, COL11A1, ERBB3, YLPM1, CHD3, COL4A5, FGFR3, NSD1, TGFBR2, BIRC6, MYH9, NCOR1, MICAL2, TTK, MED12, IFT172, MYD88, CIC, MT-ND1, ADGRL3, NIPBL, BRCA1, DNMT3A, WT1, DOCK11, ANKLE1, MAP3K1, GATA3, ANKHD1-EIF4EBP3, ACVR2A, HEATR5B, MTOR, PPFIA2, KRT1, GBF1, MAP2K4, HERC1, NAV3, SETDB1, ARHGAP35, KDM5C, RFX6, GRIK1, PTEN, UBR5, TP53, NDST4, CDH10, COL5A3, STAG2, DDX3X, STK11, PTPRK, ZNF292, ADGRB3, UBR4, MT-ND4, EGFR, CHD9, POLDIP2, PTPRU, LURAP1L, RERE, ADAMTS19, CDC27, SCN11A, PLEKHA6, MT-ND5, NRAP, MGA, DOCK3, SPOP, ARID1A, ADGRV1, PHF2, BCOR, ARID2, CBFB, MYCBP2, SNAP91, KMT2D, BAP1, MAP3K9, RPL22, FNBP4, KIF19, IDH1, CEBPA, PRB2, MSH3, DNAH8, CDH1, RBM27, NEFH, EPHA2, GRID2, KCNH8, ATRX, RNF43, NUDT11, TAF1, SMARCA2, NALCN, LZTR1, RBM10, COL5A2, ABCB11, KRAS, FLNC, SORCS3, REV3L, FLT3, GCN1, OR5AR1, ZNF750, BRINP3, FOXA1, ZMYM3, CAD, CREBBP, KMT2C, ELF3, RGS7, BRAF, LAMA2, ALB, FOXE1, MYH8, CHD4, SLC4A3, KEAP1, SF3B1, COL12A1, FAM193A, SMARCA4, IDH2, CDKN1A, BRCA2, NOTCH1, APC, COL11A2, PIK3R1, SCAF4, CNOT1, PROKR2, SMAD4, BLTP1, LRP2, MT-CYB, TET2, NF1, CHD2, HLA-A, AJUBA, CARD11, ABCB1, SMARCA1, FUBP1, MT-CO1, FAT1, SMC3, MYH2, VHL, BHMT, NRAS, CHEK2, CNKSR2, KCNQ5, TDRD5, LRBA, ZNF787, CTNNB1, MYH7, ANK3, SRRM2, CDK12, ATM, CDKN2A, DSCAML1, AMPD1, JARID2, PIK3CA, MET, USP9X, ANO4, KRTAP4-5, KDM6A, MYH1, CASP8, CTCF, COL2A1, SETD2, ADGRL2, FGFR2, FBXW7, COL3A1, TMPRSS13, TLN1, RB1, MYH10, CCAR1, PBRM1, POU4F2
Column: 41598_2017_12888_MOESM5_ESM.xlsx-All-Unnamed_1
Caption: (up to rank 100), ultimately defining a “tumor type-driver gene” (TTDG) landscape composed of **5**  Supplementary Table 5

Genes (64): COL12A1, RPL22, NFE2L2, NAV3, RERE, CHD4, COL11A2, FLNC, MYH10, CHD2, RNF43, MED12, CDK12, CTCF, POU4F2, COL4A5, ARID2, CHD3, LAMA2, UBR5, STAG2, TGFBR2, RBM10, PBRM1, RFX6, COL11A1, REV3L, NEFH, MYH2, CREBBP, BCOR, RASA1, DPYD, COL3A1, SETDB1, DDX3X, SMARCA4, MAP3K1, BAP1, SETD2, FUBP1, SF3B1, KMT2C, KMT2D, ABCB11, SMARCA2, COL5A2, KDM6A, EP300, MSH3, JARID2, BIRC6, PHF2, CHD8, ACVR2A, TNIK, DOCK3, LZTR1, FBXW7, COL2A1, NIPBL, HERC1, PTPRK, SMC3
Column: 41598_2017_12888_MOESM5_ESM.xlsx-Novel-Unnamed_1
Caption: (up to rank 100), ultimately defining a “tumor type-driver gene” (TTDG) landscape composed of **5**  Supplementary Table 5

Genes (63): KDM6A, MYH10, COL11A1, CHD3, MED12, UBR5, FBXW7, COL2A1, CHD2, BIRC6, CREBBP, NIPBL, NFE2L2, CHD4, DDX3X, STAG2, LZTR1, ABCB11, ARID2, RNF43, NEFH, RASA1, REV3L, COL3A1, JARID2, FLNC, HERC1, FUBP1, BAP1, SMARCA2, CHD8, TGFBR2, NAV3, KMT2C, MYH2, LAMA2, COL5A2, COL4A5, COL11A2, DPYD, EP300, RBM10, CDK12, POU4F2, MAP3K1, SMARCA4, TNIK, COL12A1, DOCK3, RERE, PHF2, MSH3, PBRM1, SF3B1, RFX6, ACVR2A, RPL22, SMC3, SETDB1, PTPRK, CTCF, SETD2, BCOR
Column: 41598_2017_12888_MOESM3_ESM.xlsx-NovelConnections-Supplementary_Table_7_Novel_TTDGs
Caption: a pooled set of 21 tumor types comprised of 6,870 samples (Pancan21, Supplementary Table **4**)  Supplementary Table 7

Genes (25): KDM6A, CHD8, JMJD1C, PHF2, CHD4, CREBBP, PBRM1, SETDB1, ARID2, NIPBL, KMT2C, SMC3, MSH3, CHD3, SMARCA4, EP300, ARID1A, SETD2, ARID1B, KMT2D, CHD2, RERE, SMARCA2, CTCF, BCOR
Column: 41598_2017_12888_MOESM3_ESM.xlsx-Survival-Gene
Caption: a pooled set of 21 tumor types comprised of 6,870 samples (Pancan21, Supplementary Table **4**)  Supplementary Table 7

Paper: PMC5640613
